Paper: PMC8561425
Gene lists read by software from the paper's tables and supplementary files (Rummagene). Names were converted to human gene symbols, whatever the organism studied; row order is not kept.

Column: supplementary_tables_ddab181.xlsx-Table_S8-Supplementary_Table_8_The_putative_target_genes_of_18_mature_miRNAs_derived_from_13_accessible_mSE-miRNA
Caption: of 1224 and 1149 SEs were detected from the peaks (Supplementary Material, Fig. S1, **Supplementary Material, Tables S1**)  Click here for additional data file
Genes (169): ABHD3 ADAM19 ADAM9 AGO2 AKAP13 ANKRD33B ANKRD50 ANO6 ARID3A ARSD ASB13 ATL2 ATXN1 BAG4 BAZ2A BCAT1 BMF BMPR2 BNIP2 BRWD1 BTG2 C18orf54 CASP2 CBFB CCDC71L CCNC CCNJ CDC37L1 CDKL5 CDS2 CGN CMTR2 CPSF6 DAAM1 DAG1 DAZAP2 DENND6A DICER1 DIP2A DYNLT3 E2F3 EAF1 EDEM1 EFCAB14 ELOVL6 ENTPD4 EPHA4 ERBB3 ETS1 FGFR2 FNDC3B FOXK2 FUT4 GJA1 GPR107 GRB10 HADHB HAPLN1 HIF1AN HIVEP2 HNRNPUL2 IER2 IER3IP1 INO80D ISCU ITGA8 KHNYN KIAA0319L KLC2 KLF13 KPNA6 LAMC2 LBH LCLAT1 LCOR LEPROT LIFR LIN28A LIN28B LYPD6 MAP3K9 MARK1 MCL1 MFHAS1 MIB1 MKNK2 MTF1 MTMR3 MYCN NCOR2 NEDD9 NFIB NHSL3 NR6A1 ORC2 OSBPL9 PCSK7 PCTP PDE7A PEAK1 PGRMC2 PLEKHA8 PLXNA1 PODXL PPP1R37 PPP2CA PRKAA2 PRRC1 PRTG PTAR1 QKI RALGPS2 RASSF3 REST RETREG2 RETREG3 RIPOR2 RIT1 RMND5A RNF217 RNF44 RORA RREB1 SEL1L SEMA4C SERTAD3 SESTD1 SGPL1 SIRT5 SLC67A2 SLC7A1 SMG1 SMURF1 SOD2 SOX11 STAT3 STX6 SUN1 SYDE2 TENT5A TGFBR1 TGOLN2 TMEM123 TMTC2 TNFAIP3 TP53INP1 TRAPPC14 TRIM71 TRPS1 TSTD2 TXNRD1 UBE2G1 UNC5C USP46 VPS4B WDR1 YOD1 YWHAG ZBTB11 ZBTB34 ZBTB43 ZBTB7A ZNF385A ZNF460 ZNF543 ZNF652 ZNF827 ZNRF3 ZSWIM6

Column: supplementary_tables_ddab181.xlsx-Table_S8-Unnamed_1
Caption: of 1224 and 1149 SEs were detected from the peaks (Supplementary Material, Fig. S1, **Supplementary Material, Tables S1**)  Click here for additional data file
Genes (37): AKAP5 ARL2BP ASB1 B4GALT5 CCNG2 CCSAP CKAP4 CNN2 DGKH ELL IPO5 KDM6B LCOR LIN28A MAGI1 MARK1 MTF1 PEA15 PFKFB3 PHACTR2 PPP1R12A PPTC7 PRNP PRR15 RASSF8 S1PR1 SEC16A SERPINB9 SPTAN1 SPTBN1 SSH1 SYNC SYNJ1 TLCD4 TNPO2 VMA21 ZBTB7A

Column: supplementary_tables_ddab181.xlsx-Table_S8-Unnamed_2
Caption: of 1224 and 1149 SEs were detected from the peaks (Supplementary Material, Fig. S1, **Supplementary Material, Tables S1**)  Click here for additional data file
Genes (21): ADD3 ATG12 CLOCK CPEB4 DCAF7 EPG5 GPCPD1 KLF10 MAFG MDM2 MEX3A MTMR10 NF2 NPEPPS PHACTR4 PMAIP1 RND3 RPA2 SOD2 TBX3 YWHAG

Column: supplementary_tables_ddab181.xlsx-Table_S8-Unnamed_3
Caption: of 1224 and 1149 SEs were detected from the peaks (Supplementary Material, Fig. S1, **Supplementary Material, Tables S1**)  Click here for additional data file
Genes (115): AGO3 ANO6 ANP32A ARL4C ATP11A ATXN7L3B B4GALT5 BMP4 CAMK2N1 CANX CAPNS1 CAST CCNC CCNG1 CDC14A CHST2 COL4A1 CRACD CXCL14 DNAAF9 EDNRB EFNB2 EPC1 ESYT2 FBN2 FGF2 FLT1 FOSL2 GABARAPL1 GCNT4 GM2A GPBP1L1 GTF2A1 HAS2 HNRNPA0 IFFO2 ITGB6 JADE1 KAT6A KIF13A KLF7 KLHL42 KMT2C LCLAT1 LCOR LIMK1 LIN28A LMAN1 LYSMD3 MAL2 MAP1LC3B MDM4 MEX3C MFAP3 MGST1 MICAL2 MMP15 MXD1 NCK2 NFAT5 NSA2 P4HB PAG1 PEA15 PFKFB3 PFN2 PNKD POU2F1 PPP1R3B PRKAA2 PRKAB2 PRRC1 PTEN RAB3B RAD23B RBM25 RCOR1 RFX7 RHOA RHOC RLIM RNF152 RUNX1T1 SALL4 SF3B3 SHANK2 SLC22A23 SLC30A7 SMAD1 SNAI2 SNIP1 SOX5 SPATS2L SPEN SPIN1 SPRY4 ST3GAL5 STT3B SYT17 TENT5A THAP5 TIMP3 TLCD3A TMCC3 TMEM123 TMSB10 TNRC6B TRIM8 WASL YY1 ZFP1 ZNF436 ZNF561 ZRANB1 ZSWIM6

Column: supplementary_tables_ddab181.xlsx-Table_S8-Unnamed_4
Caption: of 1224 and 1149 SEs were detected from the peaks (Supplementary Material, Fig. S1, **Supplementary Material, Tables S1**)  Click here for additional data file
Genes (136): ABHD5 ACTR2 ACVR2B AEBP2 AFF4 AGO1 AMER2 ANP32A APLP2 ARID4B ARL1 ARMC8 ASF1A ATL3 ATXN1 AZIN1 B4GALT6 BBX BCL2L11 BLCAP BNC2 BRWD1 CACUL1 CALU CAMSAP2 CAPRIN1 CC2D1B CCDC71L CCN2 CELSR3 CENPQ CFL2 COL11A1 COL5A2 DAAM1 DAZAP2 DCUN1D1 DIPK2A DNAJB14 DPYSL3 DYNC1LI2 DYRK2 EDIL3 EGR1 EIF4A2 EMSY EPC1 EPM2AIP1 ETNK1 FBXO28 FEM1C FOXO3 FRMD6 FRS2 FXR1 FZD6 G3BP2 GMFB GPD2 HAPLN1 HIPK3 HYCC2 ISL1 KCMF1 KLF7 KLHL11 LIN28B LYN MAPK1 MEF2A MEX3A MEX3C MIA3 MIER1 MRS2 MTMR10 NACC2 NFAT5 NFE2L2 OTUD3 PAIP2 PAM PCDH10 PDE7A PFN2 PHF20L1 PHIP PIK3CA PIK3R1 PNISR PNKD PPP2CB PTAR1 QKI RAP2B RASA1 RASSF3 RBMS1 REEP3 RLIM RND3 RTN4 SALL4 SEC16A SEMA6A SERP1 SETD5 SIX4 SLBP SLC7A1 SMAD2 SMAD5 SOD2 SOS1 SOX11 SOX5 SPPL3 SPTY2D1 SSH2 TGFB2 TGFBI TMEM41B TMEM64 UBE2D3 UHMK1 VAPA YWHAG ZBTB18 ZBTB20 ZEB2 ZHX1 ZNF451 ZNF516 ZNF644 ZNF652 ZSWIM6

Column: supplementary_tables_ddab181.xlsx-Table_S8-Unnamed_5
Caption: of 1224 and 1149 SEs were detected from the peaks (Supplementary Material, Fig. S1, **Supplementary Material, Tables S1**)  Click here for additional data file
Genes (66): ACVR2B AMER2 ANKFY1 ANKRD40 ARF4 ARHGAP5 ATG16L1 BLCAP CALM1 CAPN2 CCNT1 COL5A1 DBN1 DCAF12 DDX3X DDX3Y FAM168B FNIP1 FYCO1 GDF11 GOLGA3 IGFBP3 IRF2BPL KCTD2 KIAA0232 LRP1 LYRM2 MDK MED12L MED13 MEX3C NAV1 NF1 NPEPPS NR2F2 NRP1 NSD3 OGFRL1 PAFAH1B2 PALM2AKAP2 PCGF3 PDE7A PHF20L1 PIKFYVE PMEPA1 PPP1CB PRICKLE2 PRKAA2 PRPF40A PRR14L PTHLH RHOB RUBCN SDC1 SEMA5A SEPTIN11 SH3PXD2A SMG1 SSH2 SYNRG SYPL1 TLE4 TRIM71 WDR33 ZNF410 ZNF827

Column: supplementary_tables_ddab181.xlsx-Table_S8-Unnamed_6
Caption: of 1224 and 1149 SEs were detected from the peaks (Supplementary Material, Fig. S1, **Supplementary Material, Tables S1**)  Click here for additional data file
Genes (64): AMOTL1 ANKFY1 ANKRD1 ATG12 BBX CASP3 CBL CCDC6 CCDC85C CDK6 CEP120 CLCN5 CLOCK CRACD CRTAP EGR1 ELOVL6 EPB41 GRHL1 HMGA2 HMGCR HYOU1 IFFO2 LIFR LIMK1 LMNB1 LPP MAX MBNL1 MCL1 MED13L MEX3A MFHAS1 MIER1 MMP2 MTCL2 MTMR2 NECAP1 NFATC2IP PDE8A PHC2 PHTF2 PNKD PRR14L PTP4A2 PUM1 RAD18 RETREG3 SDC2 SEL1L SEMA5A SERTAD2 SESN3 SH3PXD2A SLC35C1 SLC39A10 SLC7A1 SNN SRPRA TGFBI TSC22D2 WDR43 YIPF6 ZSWIM6

Column: supplementary_tables_ddab181.xlsx-Table_S8-Unnamed_7
Caption: of 1224 and 1149 SEs were detected from the peaks (Supplementary Material, Fig. S1, **Supplementary Material, Tables S1**)  Click here for additional data file
Genes (69): ACTC1 ARHGEF12 ASAP2 AZIN1 BCL11A C3orf38 CDKN1B CHD7 CLOCK CNN3 CPOX CROT CXADR DAG1 DICER1 DOCK9 EFR3A EPC2 FNDC3A FRMD6 H1-0 HAS2 IKZF2 KLHL42 LPCAT2 LPP MAP1B MAST4 MB21D2 MEF2A MFAP3L MINDY2 MOB1B MRS2 NHLRC2 PAPOLA PHF20L1 PHIP POC1B PTHLH RAP2B RBL2 RCOR1 RFK RPS6KA3 SAMD4A SEC23A SHANK2 SMAD2 STC2 STK35 STK38L SYNJ1 TCF4 TNRC6A TNRC6B TNRC6C TP53INP1 TRPS1 WASHC4 WDFY3 WSB1 XPO1 XRN1 YTHDF3 ZBTB11 ZBTB41 ZFP1 ZNF652

Column: supplementary_tables_ddab181.xlsx-Table_S8-Unnamed_8
Caption: of 1224 and 1149 SEs were detected from the peaks (Supplementary Material, Fig. S1, **Supplementary Material, Tables S1**)  Click here for additional data file
Genes (524): ACBD5 ACTN4 ACVR2B ADD3 ADGRG6 AEBP2 AFF4 AGO3 AHNAK AHR AKAP10 ALCAM AMOTL2 ANKRD13C ANKS1A ANP32A ANXA5 API5 APIP APLP2 ARHGAP29 ARHGEF12 ARHGEF7 ARID3A ARID4A ARID5B ARPP19 ASF1A ASH1L ATL2 ATP6V1C1 ATXN1 ATXN1L AZIN1 B4GALT5 B4GALT6 BAZ2B BBX BCL6 BDP1 BHLHE40 BICC1 BLTP1 BMPR2 BNIP2 BNIP3L BRMS1L BTBD7 BTG2 C1GALT1 C5orf24 CADM1 CALM1 CALU CAMSAP2 CANX CAPN12 CAST CAV2 CBX6 CC2D1B CCDC186 CCDC47 CCDC50 CCDC71L CCN2 CCNE2 CD2AP CDC14A CDH11 CDKL5 CDON CENPN CENPQ CEP57 CEP85L CEP97 CHIC1 CHST2 CLDN1 CLIP4 CLOCK CNEP1R1 CNOT7 COL11A1 COL4A1 COL4A4 COL4A5 COL5A1 COMMD6 COPB1 COPS2 CPEB2 CPEB3 CPEB4 CREB1 CREB5 CREBRF CREBZF CRIM1 CXADR DAAM1 DAZAP2 DCUN1D1 DDX17 DDX6 DEK DGKH DHX40 DLC1 DNAAF9 DNAJA1 DNAJB14 DOCK4 DPP8 DSC2 DUSP10 DUSP7 DUT EDEM1 EDIL3 EFCAB14 EFNB2 EFR3A EHD1 EIF2AK3 EIF2S1 ELF2 ELK4 ELMOD2 ENPP5 EPHA2 EPHA4 EPM2AIP1 ERBIN ERLIN1 ERRFI1 ESRP1 ETS1 EXOC5 F2RL1 F3 FAABTP FAF2 FAM107B FAM110C FBXW7 FCHO2 FGD4 FGFR2 FHIP2A FIGN FKBP14 FMR1 FNDC3A FNDC3B FNIP1 FOXF1 FOXN2 FOXN3 FREM2 FRMD6 FUT4 FXR1 FZD3 G3BP2 GAB1 GAN GATAD2B GCNT4 GFPT1 GMFB GOLGA4 GOLIM4 GPCPD1 GPR180 GRHL1 GSE1 GSK3B GXYLT1 HAND1 HBS1L HERPUD1 HEXIM1 HIPK3 HIVEP2 HMGB2 HOOK3 HPS5 HSPA13 ID2 IGF1R IGF2R IKZF2 IL1R1 IL6ST INO80D IPO7 IRF2BP2 IRS2 ISCU ITGAV ITGB8 ITPRID2 ITPRIPL2 JUN KAT6A KCMF1 KDM2A KDSR KHSRP KIF13A KIRREL1 KLF3 KLF6 KLF7 KLHL28 KMT2A KPNA4 LAMP2 LCOR LCORL LDLR LEPROT LGALSL LIMK2 LIN28B LIN7C LMAN1 LMBR1 LOX LPCAT2 LRRN1 LUC7L2 LYPD6 LYSMD3 MAGI1 MAN1A1 MAP3K2 MAP3K9 MAST4 MAT2B MBNL1 MBNL2 MBNL3 MDK MDM2 MED12L MED13L MEF2A METAP1 MFAP3 MFAP5 MIB1 MID1 MIER1 MINDY2 MOB1B MORC3 MRPL19 MSI2 MTAP MTF1 MYADM MYBL1 MYCN MYH9 MYRF N4BP1 NAA50 NCK2 NCOA3 NECAP1 NEDD4 NET1 NF1 NFAT5 NFIB NHSL3 NPTN NR2C2 NRIP1 NRK NSA2 NUCKS1 NUFIP2 NUP43 OGA OGFRL1 OSBPL9 PABPC4L PAFAH1B2 PALM2AKAP2 PBRM1 PCBP2 PCDH10 PCGF3 PCNX1 PDE4D PDLIM5 PDXDC1 PGM2L1 PGM3 PHACTR2 PHF6 PHIP PHLDB2 PHTF2 PIK3CA PIK3CB PIK3R1 PKN2 PLAG1 PLEKHA1 PLPP3 PLSCR4 PLXNA1 PLXNA2 PMEPA1 PMP22 POU2F1 PPP1CB PPP3R1 PPP4R2 PPTC7 PRAG1 PRKAA1 PRKAA2 PRKAR1A PRKCD PRNP PRR5L PRRC2B PRRC2C PRTG PTAR1 PTEN PTK2 PTP4A1 PTP4A2 PTPRD PTPRJ PTPRK PUM1 QKI RAB18 RAB21 RAB33B RAB3B RAB5B RAB5C RABGAP1 RALGPS2 RASSF8 RBMS2 RC3H2 RECK REEP3 REEP5 RERE REST RGL1 RGMB RIT1 RNF217 RNF44 ROCK2 ROR1 RORA RPS6KA3 RREB1 RRM2B RSBN1L RUNX1 RUNX1T1 RUNX2 SAMD4A SAMD8 SC5D SCD SCOC SEL1L SELENOI SEPTIN10 SERINC1 SERPINE1 SERTAD2 SESTD1 SETD7 SFT2D1 SGPP1 SH3RF1 SHOC2 SIX4 SLC25A32 SLC25A36 SLC39A10 SLC40A1 SLC44A1 SLC4A7 SLC6A6 SLC7A11 SLC7A2 SLC7A5 SMAD2 SMAD5 SMAD6 SMAD7 SMIM13 SNIP1 SNRK SNTB2 SNX16 SON SOWAHC SOX4 SPART SPATA2 SPATS2L SPEN SPPL3 SPRY4 SPTBN1 SPTY2D1 ST6GALNAC3 STK4 STRN STT3B STYX SUN1 SUZ12 TAOK1 TBL1XR1 TCF21 TCF4 TCF7L2 TEAD1 TENT5A TET1 TET3 TFPI2 TGFBR1 TGFBR2 THSD7A TLCD4 TMED7 TMEM170A TMEM50B TMEM64 TMF1 TMPO TNPO1 TNRC18 TNRC6B TNRC6C TOB1 TOR1AIP2 TOX4 TP63 TPM1 TRAPPC13 TRUB1 TSC22D2 TSEN34 UBA6 UBE2G1 UBE2W UBN2 UBR3 UFM1 UGCG UHMK1 UNC5C UNG UNK USP25 USP42 USP53 VCAN VGLL3 VPS37A WASL WBP1L WDFY3 WDR26 WDR36 WEE1 WNT5A XRN1 YAP1 YIPF6 YPEL2 YWHAG ZBTB10 ZBTB18 ZBTB20 ZBTB34 ZBTB4 ZBTB43 ZBTB7A ZC3H12C ZDHHC20 ZEB2 ZFAND5 ZFHX3 ZFP36 ZMAT3 ZMYM2 ZMYND11 ZNF117 ZNF148 ZNF260 ZNF264 ZNF429 ZNF460 ZNF490 ZNF516 ZNF561 ZNF626 ZNF652 ZNF714 ZNF84 ZRANB1 ZSWIM6

Column: supplementary_tables_ddab181.xlsx-Table_S8-Unnamed_9
Caption: of 1224 and 1149 SEs were detected from the peaks (Supplementary Material, Fig. S1, **Supplementary Material, Tables S1**)  Click here for additional data file
Genes (143): ABL2 ACTB ADAR AGO1 ANKFY1 ANKRD52 AP2M1 ATP2B4 ATP9A ATXN1L B4GALT5 BCL6 BCL7A BSDC1 BTG2 C1orf198 C5orf24 CALD1 CALR CBX6 CC2D1B CCDC71L CCND2 CCSER2 CFL1 CNOT12 COG5 CREB1 CTXN1 CUX1 CXADR DCAF7 DCP1A DDX17 DDX6 DLX2 DPPA4 DUSP10 DYRK1A ELK3 ENDOD1 FBXL19 FST GADD45B GATAD2B GDF11 GDF6 GPR107 GPRC5A GRHL2 HAND2 HNRNPA1 HOXC8 HYOU1 IGSF3 KCTD12 KCTD2 KDM2A KDM6B KIF1A KLHL42 KMT2A KPNA1 LCLAT1 LEPROT LHFPL2 LIMK1 LRATD2 LRCH1 MAFG MAP3K9 MAP7D1 MAPKAPK2 MBD2 METAP1 MEX3A MID1 MINK1 MKNK2 MNT MSI2 MTCL2 MYRF NACC2 NFAT5 NOL4L ORMDL3 PAG1 PAK2 PCBP2 PHC2 PIK3R2 PLXNA2 PPP1R10 PPP1R37 PPT2 PRR5L PSAP PTHLH RAB5A RBFOX2 RETREG3 RPS6KA4 RUFY2 S100A10 SCAMP2 SERPINE2 SERTAD2 SH3PXD2A SHANK2 SOX4 SP6 SPARC SPIN1 SPOP SPTAN1 STAT3 STK38L TAGLN TASOR TBP TCP11L1 TERF2IP THSD7A TLCD4 TMCC1 TNRC6B TOM1L2 UNK VAV2 WDFY3 WEE1 XYLT1 YIPF6 ZBTB4 ZBTB7A ZFP36 ZFP36L1 ZFP36L2 ZNF275 ZNF561 ZNRF2 ZYX

Column: supplementary_tables_ddab181.xlsx-Table_S8-Unnamed_10
Caption: of 1224 and 1149 SEs were detected from the peaks (Supplementary Material, Fig. S1, **Supplementary Material, Tables S1**)  Click here for additional data file
Genes (44): ANLN ARL4C ASAH1 ATL3 BTG1 CDV3 CRIM1 DDX6 ELMOD2 ETS1 FST GADD45A GPD2 H3-3B HNRNPA2B1 HOXC8 LBH MED13L MRS2 MTMR9 MYL12B OTUD7B PALM2AKAP2 PLXNA2 PMAIP1 PODXL PPP1R10 PTPRJ SCOC SEPTIN2 SFT2D2 SLC2A1 SMAD1 STK4 UBE2D3 UGCG USP22 WBP1L WDR33 YIPF6 ZBTB43 ZNF493 ZNF770 ZNF84

Column: supplementary_tables_ddab181.xlsx-Table_S8-Unnamed_11
Caption: of 1224 and 1149 SEs were detected from the peaks (Supplementary Material, Fig. S1, **Supplementary Material, Tables S1**)  Click here for additional data file
Genes (159): ACVR2B AMER2 ANKRD46 ARF4 ARF6 ARID1A ARID4A ARL6IP1 ASH1L ATL3 BAG2 BCAT1 BRD1 BTG1 C3orf38 CACUL1 CALU CAMK2N1 CCSAP CDC42 CDC50A CEP85L CLCN3 CNEP1R1 CNOT4 COG5 CPEB2 CREB3L2 CREBRF CREBZF CTTNBP2NL CYRIB DCBLD2 DNAJB9 DYNLL2 DYRK2 EIF4A2 ELK3 ELMOD2 ELOVL6 ENTPD4 EPG5 ERLIN1 FAM107B FOXN2 G3BP2 GABRP GLIPR2 GOLIM4 GPR137B GTF2A1 GXYLT1 HMGA2 HOXB2 INO80D INTS6 IRF9 ITGB6 JAK1 KAT6A KCNK1 LBH LCORL LPP LSM14B MAFG MAT2A MBNL3 MDM4 MED13 MEX3D MFAP3L MIB1 MIDN MMP2 MRPL19 MSI2 MYADM NAV1 NCK2 NHLRC2 NPC2 NSD3 OXR1 PAG1 PAPOLA PCDHAC2 PCLAF PHC3 PIK3R1 PIK3R2 PLAG1 PLEKHJ1 PLS3 POLE3 POU2F1 PRR5L PRRG4 PTBP3 RAB10 RAB18 RAB23 RASL11B RBBP4 RMND5A RORA RREB1 RRN3 S100PBP SAMD8 SDHAF2 SELENOT SEMA6A SESN2 SESN3 SIX4 SLC39A1 SMIM14 SNX12 SNX16 SON SPARC SPCS3 SPEN SPINT2 SPTLC2 SSH1 SSR3 SSX2IP STK4 TAF4 TASOR TET1 TFAP2A THSD7A TMED10 TMEM41B TMEM64 TNRC6B TRIM71 TRPS1 TRUB1 VAMP3 YIPF6 YOD1 YTHDF3 YWHAE ZBTB18 ZBTB20 ZBTB4 ZFAND5 ZFYVE16 ZNF224 ZNF292 ZNF516 ZNF652 ZNF800 ZNF827 ZNRF3

Column: supplementary_tables_ddab181.xlsx-Table_S8-Unnamed_12
Caption: of 1224 and 1149 SEs were detected from the peaks (Supplementary Material, Fig. S1, **Supplementary Material, Tables S1**)  Click here for additional data file
Genes (118): ACVR2A ADAM19 AEN AKAP13 ANKRD40 ANKRD52 APPBP2 ARF6 ARFGEF1 ARRDC3 ATXN7L3B BAHD1 BBC3 CAV1 CCNT1 CDH1 CDH11 CENPN CKAP4 CMTR2 COL4A5 CPSF2 CREB5 CRKL CSNK1D DAD1 DPYSL2 DYNLL2 E2F7 EEIG1 EPB41 EPC1 ERLIN1 FHIP2A FOXN3 FOXP1 FRMD6 GDF6 GRHL2 HNRNPA2B1 HOOK3 ID4 IER2 IKZF2 ITGA5 KCNC4 KPNA4 KPNA6 LDLR LIMA1 LIN28B MARCKSL1 MDM4 MED12L MEX3C MIER3 MMP15 MPZL1 MTCL2 MTMR3 MVB12B MYL12B MYO10 NF2 NRP1 NUFIP2 PAFAH1B2 PALM2AKAP2 PCTP PDGFRB PEAK1 PHACTR2 PNKD PPP3CB PRR14L PTEN PTPN14 RAB21 RBMS2 RNF4 RORA RUNX2 SC5D SDCBP SEH1L SF3B3 SGTB SLC7A5 SLC9A7 SMAD6 SMARCD2 SMURF1 SNTB2 SNX22 SON SSH2 STK4 TANC1 TEAD3 TFAP2A TMBIM1 TMCC3 TMEM127 TMEM41B TNFRSF10D TOM1L2 TSG101 TSLIG3A UBE2O ULK1 VKORC1L1 WWC2 XYLT1 YAP1 YTHDF1 ZBTB34 ZCCHC3 ZNHIT6

Column: supplementary_tables_ddab181.xlsx-Table_S8-Unnamed_13
Caption: of 1224 and 1149 SEs were detected from the peaks (Supplementary Material, Fig. S1, **Supplementary Material, Tables S1**)  Click here for additional data file
Genes (501): ACBD5 ACSL3 ACTC1 ACVR1 ACVR2B ADAM17 ADAM9 ADGRL2 ADNP AEBP2 AFF1 AFF4 AGO2 AKAP5 ALCAM AMER2 ANK3 ANKIB1 ANKRD13C ANKRD46 ANKRD50 ANKRD52 ANKS1A ANLN APH1A API5 APPBP2 ARFGEF1 ARHGAP29 ARID1A ARID4A ARL4A ARL4D ASAP1 ASAP2 ASPH ATL2 ATL3 ATP13A3 ATP2B4 ATP6V0A2 ATP9A ATXN1 AVL9 AZIN1 B3GNT5 B4GALT6 BBX BCAT1 BDP1 BLCAP BLOC1S6 BMPR2 BNC2 BNIP2 BRWD1 BTBD7 BTG2 BTG3 C5orf24 CACNA2D1 CALU CAMSAP2 CAMTA1 CAND1 CANX CAPN7 CAPRIN1 CAPZA1 CBL CCDC14 CCDC186 CCDC71L CCNC CCND1 CCND2 CCNT1 CDK17 CDK6 CDKN1B CDKN1C CECR2 CHIC1 CHSY1 CMTM4 CMTR2 CNEP1R1 CNOT11 CNOT12 CNOT7 CNTD1 COL1A1 COL4A1 COPS2 CPEB2 CPEB3 CPEB4 CPSF6 CREB1 CREB5 CREBRF CREBZF CRIM1 CROT CSNK1A1 CXCL14 CYP1B1 CYRIB DACT1 DAG1 DCBLD2 DCP1A DCUN1D1 DDX6 DICER1 DNAAF9 DNAJB14 DOCK4 DOCK9 DPP8 DSC2 DYNC1LI2 DYNLT3 DYRK1A DYRK2 EEIG1 ELK3 ELMOD2 EMSY EPC1 EPG5 ERBB3 ERBIN ERGIC2 ESRP1 ETNK1 ETS1 EXOC5 FAM107B FAM169A FBXO11 FBXW7 FCHO2 FERMT2 FGFR2 FNDC3B FNIP1 FOXJ3 FOXN2 FRS2 FSTL1 FXR1 FZD3 G3BP1 GAB1 GABRP GALNT3 GAS1 GFPT1 GLCE GLUL GNB4 GPC4 GPD2 GPR137B GPR180 GRAMD2B GSE1 GSK3B GSPT1 GTF2A1 GUCY1A1 H3-3B HAND1 HAPLN1 HIF1A HMGCR HMGCS1 HMGN1 HOOK3 HPRT1 HSBP1 HYCC2 IFFO2 IGF2BP3 IGFBP3 IKZF2 IL1R1 IL6ST INO80D INPP5F IPO5 IRS2 ITGA6 ITGAV ITPRIPL2 IVNS1ABP KATNAL1 KCMF1 KCNJ2 KCTD12 KDM5B KDSR KHSRP KIAA0232 KIF5B KLHDC10 KLHL11 KLHL15 KLHL28 KLHL42 KMT2A KPNA1 KPNA4 KRAS LAMP2 LARP4B LBR LCOR LIFR LIMS1 LIN28B LIN7C LPCAT2 LPP LRATD2 LSM14A LYSMD3 MAFG MAP3K2 MAP4 MAPK8 MAPKAPK2 MARCKSL1 MARK1 MAT2B MATR3 MBNL1 MBNL2 MBNL3 MCL1 MDM4 MED13 MED13L METAP1 MEX3C MFAP3L MIB1 MID1 MIGA1 MINDY2 MKNK2 MKRN1 MMD MOB1A MOB1B MORC3 MPZL1 MRTFB MTCL2 MTMR4 MYBL1 N4BP2 NAA30 NAA50 NCOA3 NEK7 NET1 NFAT5 NFYA NOTCH1 NOTCH2 NR2C2 NRIP1 NUCKS1 NUFIP2 OGFRL1 OTUD3 OTUD7B OXR1 PAG1 PAK2 PALM2AKAP2 PALS1 PAN3 PAPOLA PAQR3 PARP1 PCGF3 PCMTD1 PDE4D PDE7A PDS5B PELI1 PGM3 PGRMC2 PHACTR2 PHACTR4 PHC3 PHF20L1 PHIP PIK3CA PIK3R1 PITX2 PKD2 PLAG1 PLEKHA8 PLEKHB2 PNISR PPP1CC PPP4R2 PRKAA2 PRKAR1A PRRC1 PRRC2C PRTG PTAR1 PTBP3 PTN PTPN14 PTPN4 PTPRD PTPRG PTPRK PUM2 PXDN QKI RAB23 RAB5B RAP1B RAP2B RASA2 RBBP4 RBBP8 RBM12B RBM47 REEP3 REV1 RIT1 RLIM RNF111 RNF217 ROBO1 ROCK2 ROR1 RORA RPS3 RPS6KA3 RRM2B RSBN1 SACS SAMD8 SAR1B SATB1 SCAF11 SECISBP2L SEH1L SEL1L SELENOI SEMA6D SEPTIN2 SERINC3 SERTAD2 SESN1 SESN3 SF3B3 SFPQ SGPP1 SIK1 SIX4 SKI SKIL SLC16A1 SLC25A36 SLC30A7 SLC38A1 SLC39A10 SLC44A1 SLC4A7 SLC7A11 SLC7A2 SLC9A6 SLC9A7 SMAD1 SMAD2 SMAD6 SMIM13 SMURF1 SMURF2 SNX16 SOCS1 SON SOX11 SOX6 SPINT2 SPIRE1 SPPL3 SPRY2 SSH2 SSR1 ST6GALNAC3 STK4 STRN STX12 STX17 STX6 SUB1 SUZ12 SYNRG TACC1 TAF4 TAOK1 TBL1XR1 TBP TCF7L2 TENT4A TET3 TFPI2 TGFBR1 TIGAR TJP1 TMCC3 TMEM170A TMEM33 TMEM41B TMEM50A TMEM64 TMPO TNPO1 TNRC6B TOMM70 TP53INP1 TRUB1 TSC22D2 TVP23B U2SURP UBE2B UBE2D1 UBE2W UBN2 UBXN4 UFM1 UGCG UHMK1 UNKL USP25 USP42 USP46 USP53 UXS1 VAPA VGLL3 VHL VKORC1L1 VPS37A VPS4B WASF1 WDR33 WNT5A WSB1 WWTR1 XIAP XRN1 XYLT1 YIPF6 YOD1 YPEL2 YPEL5 YTHDF1 YTHDF3 YWHAG YWHAZ ZBTB18 ZBTB34 ZBTB41 ZC3H12C ZCCHC14 ZDBF2 ZEB2 ZFAND5 ZFHX3 ZFP36 ZFYVE16 ZKSCAN1 ZMAT3 ZMYM2 ZNF117 ZNF148 ZNF264 ZNF367 ZNF493 ZNF516 ZNF561 ZNF644 ZNF652 ZNF680 ZNF714 ZNF800 ZNHIT6 ZNRF2 ZSWIM6

Column: supplementary_tables_ddab181.xlsx-Table_S8-Unnamed_14
Caption: of 1224 and 1149 SEs were detected from the peaks (Supplementary Material, Fig. S1, **Supplementary Material, Tables S1**)  Click here for additional data file
Genes (45): ADAR AHR AMOTL1 ASB13 ATL3 BMF CDKN2B CPEB2 CXCL14 DOK4 DUSP7 DYNC1LI2 FBXO28 FOXK1 FSCN1 GSPT1 IGF2 IGSF3 KCTD2 LSM14B LYN MET MORF4L2 MVB12B PFN2 PIK3R2 PPP1R13B RGMB RNF44 SCD SLC7A5 SMAD6 SNTB2 SNX22 SPIN1 TMEM33 TMPPE TNFAIP1 TP53INP1 TRIP10 TRPS1 UBP1 ULK1 UNKL ZNF367

Column: supplementary_tables_ddab181.xlsx-Table_S8-Unnamed_15
Caption: of 1224 and 1149 SEs were detected from the peaks (Supplementary Material, Fig. S1, **Supplementary Material, Tables S1**)  Click here for additional data file
Genes (139): ABHD5 ACTR2 ACVR2B AEBP2 AGO1 AMER2 ANP32A APLP2 ARID4B ARL1 ARMC8 ASF1A ATL3 ATXN1 AZIN1 B4GALT6 BBX BCL2L11 BLCAP BNC2 BRWD1 CACUL1 CALU CAMSAP2 CAPRIN1 CC2D1B CCDC71L CCN2 CELSR3 CENPQ CFL2 COL11A1 COL5A2 DAAM1 DAZAP2 DCUN1D1 DIPK2A DNAJB14 DPYSL3 DYNC1LI2 DYRK2 EDIL3 EGR1 EIF2S3 EIF4A2 EMSY EPC1 EPM2AIP1 ETNK1 FBXO28 FEM1C FOXO3 FRMD6 FRS2 FXR1 FZD6 G3BP2 GMFB GPD2 HAPLN1 HIPK3 HYCC2 ISL1 KCMF1 KLF7 KLHL11 LIN28B LYN MACIR MAPK1 MEF2A MEX3A MEX3C MIA3 MIER1 MRS2 MTMR10 NACC2 NFAT5 NFE2L2 OTUD3 PAIP2 PAM PCDH10 PDE7A PFN2 PHF20L1 PHIP PIK3CA PIK3R1 PNISR PNKD PPP2CB PTAR1 PTPRD QKI RAP2B RASA1 RASSF3 RBMS1 REEP3 RLIM RND3 RTN4 SALL4 SEC16A SEMA6A SERP1 SETD5 SIX4 SLBP SLC7A1 SMAD2 SMAD5 SOD2 SOS1 SOX11 SOX5 SPPL3 SPTY2D1 SSH2 TGFB2 TGFBI TMEM41B TMEM50B TMEM64 UBE2D3 UHMK1 VAPA YWHAG ZBTB18 ZBTB20 ZEB2 ZHX1 ZNF451 ZNF516 ZNF644 ZNF652 ZSWIM6

Column: supplementary_tables_ddab181.xlsx-Table_S8-Unnamed_16
Caption: of 1224 and 1149 SEs were detected from the peaks (Supplementary Material, Fig. S1, **Supplementary Material, Tables S1**)  Click here for additional data file
Genes (154): ABL2 ACTN1 ADAM19 AKAP10 AKAP13 ANKFY1 ANKRD40 ANKRD52 ANKS1A ARF3 ASF1A ASH1L ASPH ATXN1L BACH1 BAZ2A BCL6 BLOC1S6 BNC2 CBL CCNC CCND2 CCNG1 CDK6 CECR2 CMTM4 CPEB2 CPEB4 CREB1 CREB5 CUX1 CYBRD1 CYRIB DACT1 DDAH1 DDX6 DICER1 EIF4EBP2 ELF2 ELMOD2 EPC1 ERGIC1 FBN1 FBXO28 FBXW7 FNBP4 FOXO3 G3BP2 GJA1 GMFB GNB4 HBS1L IDH1 IFFO2 IGF2R INTS6 JAK1 KIF23 KIRREL1 KLF7 KLHL42 KPNA6 LEPROT LIMK1 LPP LURAP1L LYN LYPD6 MAP3K9 MFAP5 MLEC MLLT10 MMD MNT MSN MTCL2 MYH9 MYRF NDUFAF3 NECAP1 NFAT5 NFATC2IP NHSL3 NR2C2 OSBPL9 PAK2 PALM2AKAP2 PHACTR4 PHLPP2 PIK3CB PIK3R1 PIM1 PLEKHA8 PPP1R3B PPP3R1 PRKAR1A PTEN PTPN14 RAB10 RAB23 RANBP6 RBFOX2 RCOR1 RLIM RSPO2 RUNX2 SALL3 SEPTIN10 SESN1 SET SF3B3 SLC2A4RG SLC38A1 SLC7A2 SNTB2 SPCS3 SPOP SPRY2 SPRY4 STAU2 SUB1 SYNJ1 TACC1 TBL1XR1 TCF4 TIMP2 TMED5 TMEM127 TMEM41B TMPO TMTC2 TNFRSF10D TNFRSF21 TNRC6B TXNDC12 TXNRD1 UBE2G1 UFM1 WAC YTHDF3 YWHAE ZBTB20 ZBTB39 ZBTB4 ZFAND5 ZFP1 ZFP36L1 ZFYVE26 ZKSCAN8 ZMAT3 ZNF264 ZNF275 ZNF652 ZNF805

Column: supplementary_tables_ddab181.xlsx-Table_S8-Unnamed_17
Caption: of 1224 and 1149 SEs were detected from the peaks (Supplementary Material, Fig. S1, **Supplementary Material, Tables S1**)  Click here for additional data file
Genes (83): ABL2 ACTA2 ADAM19 ANKRD46 ANP32A ARL2BP ATP2B4 CAV1 CBX4 CCDC47 CCNE2 CCSER2 CDC14A CDK17 CEP57 CMTM4 CNOT7 COL11A1 CSNK1A1 DCAF7 DDAH1 DRAM1 EAF1 FAM110C FAM169A FBXO11 FJX1 FKBP14 GALNT4 GATA3 GMFB HERPUD1 ITPRIPL2 LIN28A LIN28B LPP MIB1 MYL12B MYRF NR2F6 NUCKS1 PALM2AKAP2 PHACTR2 PKN2 PLAU PMAIP1 PRICKLE2 PRKAR1A PRR5L PTGFRN QSER1 RAB1A RAB3B RBPMS2 REEP4 ROCK2 RUFY2 SCAF11 SDC1 SDCBP SDHAF2 SERPINE1 SIK1 SNIP1 SNX12 STK40 STOM TACC1 TFPI2 TIGAR TMPO TMPPE TNFRSF10D TSPAN3 TXLNA USP53 VAMP3 VCP WASHC4 WBP1L WDR33 ZBTB20 ZKSCAN8

Column: supplementary_tables_ddab181.xlsx-Table_S11-Unnamed_1
Caption: of 1224 and 1149 SEs were detected from the peaks (Supplementary Material, Fig. S1, **Supplementary Material, Tables S1**)  Click here for additional data file
Genes (54): ACVR2B AGO1 AGO2 AGO3 ATXN1 ATXN1L BMPR2 CBL CCNC CNOT7 DAZAP2 DCAF7 DCUN1D1 DDX6 DYRK2 EIF4A2 ERBIN FGFR2 FOXO3 FRS2 GAB1 GSK3B LYN MEF2A MOB1B MYCN NCK2 NECAP1 PAK2 PIK3CA PIK3CB PIK3R1 PIK3R2 PRKAA2 PRKAR1A PTPN14 RBFOX2 RUNX2 SMAD1 SMAD2 SMAD5 SMAD6 SMURF1 SOS1 SPRY2 TGFBR1 UHMK1 WASL WNT5A YAP1 YWHAE YWHAG ZFP36 ZFYVE16
